Paper: PMC10983962
Gene lists read by software from the paper's tables and supplementary files (Rummagene). Names were converted to human gene symbols, whatever the organism studied; row order is not kept.

Column: NIHPP2024.03.18.585587v1-supplement-1.pdf-2-Antigen
Genes (6): PI3, CLDN1, KRT16, CLDN4, FLG, IVL
